Paper: PMC6880298
Gene lists read by software from the paper's tables and supplementary files (Rummagene). Names were converted to human gene symbols, whatever the organism studied; row order is not kept.

Column: mmc1.docx-0-Genes
Caption: Supplementary Material
Genes (33): NR1H3, FERMT2, CLU, PTGS1, PLD3, ACE, TOMM40, GSK3B, NECTIN2, ABCA7, USF1, CR1, CYP2C19, NCAM2, NPAS3, BCHE, KCNIP4, SORL1, IL1RAP, HLA-DQA2, PARD3B, CD2AP, PICALM, TREM1, GALNT7, IAPP, ARL5B, EPHA1, SLC35F4, A2M, CD33, NMNAT3, CYP19A1

Column: mmc1.docx-1-Genes
Caption: Supplementary Material
Genes (12): CDH4, C2, PPP3R1, EPC2, PLD3, SORL1, GMNC, FERMT2, SRRM4, GSK3B, MAPT, CFB
